Paper: PMC11001675
Gene lists read by software from the paper's tables and supplementary files (Rummagene). Names were converted to human gene symbols, whatever the organism studied; row order is not kept.

Column: 432_2024_5702_MOESM1_ESM.docx-0-ALK
Genes (12): FOXO1, IL7R, CDC73, RUNX1, ECSIT, BCL11B, TNFRSF14, KMT2B, STAT6, NF1, PIK3CA, CREBBP

Column: 432_2024_5702_MOESM1_ESM.docx-0-APC
Genes (12): STIL, EP300, GATA1, SETD2, IRF4, TP53, KMT2C, NOTCH1, BCOR, CDKN1B, CTCF, POT1

Column: 432_2024_5702_MOESM1_ESM.docx-0-ARID1A
Genes (12): JAK1, SMARCA4, NOTCH2, KMT2D, TP63, BCORL1, ETV6, SUZ12, GATA2, CTNNB1, CDKN1C, PRDM1

Column: 432_2024_5702_MOESM1_ESM.docx-0-ARID1B
Genes (12): SMO, NPM1, GATA3, BRAF, SYK, CDKN2A, JAK2, EZH2, KRAS, PTEN, TP73, CUX1

Column: 432_2024_5702_MOESM1_ESM.docx-0-ARID2
Genes (12): DDX3X, TRAF3, FAS, TBL1XR1, NRAS, SPEN, GNA13, MAP2K1, CDKN2B, JAK3, CARD11, PTPN2

Column: 432_2024_5702_MOESM1_ESM.docx-0-ATM
Genes (12): TCL1A, KDM6A, STAT3, PDGFRA, RAD21, CBLB, FAT1, DNM2, WT1, MED12, GNAS, CDKN2C

Column: 432_2024_5702_MOESM1_ESM.docx-0-ATR
Genes (12): IDH1, FBXW7, CD28, DNMT3A, MTOR, PDGFRB, ZAP70, RB1, KIT, STAT5A, CHD8, TET2

Column: 432_2024_5702_MOESM1_ESM.docx-0-B2M
Genes (11): CIITA, TNFAIP3, MYC, RHOA, PHF6, DUSP22, KMT2A, FLT3, STAT5B, IDH2, CD58
